Paper: PMC9218259
Source: Rummagene, which extracts columns of genes from supplementary tables. Genes are given as human symbols even where the study used another organism, and not in the table's order.

Column: fcvm-09-879351.nxml--Target
Caption: post-transcriptional regulation of platelet proteins, regulate platelet activity by directly targeting several platelet proteins (**Table 2**)  Overview of key platelet miRNAs and their function within plateletsP2y12RSMOC1Factor XIIIPLXNB2ADAM9PAI-1FcγRIIARAP1BRAP1SELPPRKAR2BKLHL5CLOCKVAMP8PCTPWASpBcl-xl/Bak1
Genes (11): MAP3K10, ICAM1, SFRP4, HDAC8, FOXK2, ADAM9, VEGFA, OSBPL8, HMGB1, PTAFR, BCLAF1
